Source: Rummagene, which extracts columns of genes from supplementary tables. Genes are given as human symbols even where the study used another organism, and not in the table's order.

Genes (12): EXOG, FLOT1, GOSR2, NFE2L2, RPH3A, RRAGD, SLC14A2, SLC30A4, SPTBN1, THBS3, TRAP1, TSPAN14
Column: 41540_2024_Article_350.nxml-Table_3-Gene_symbol

Genes (110): A1CF, AFF4, AGMAT, AHR, APH1B, ARL15, ATXN2, BCAR3, BCAS3, BCL2L14, BMP4, CACNA1S, CDC14A, CERS2, CHD9, CISD2, CLDN14, CNKSR3, CRCP, CYP1A1, CYP24A1, CYP26A1, DAB2, DACH1, DCDC1, DDX1, DMGDH, DNAJC24, EEF1AKMT2, EPB41L5, ETV5, EYA4, FGF5, FOXO3, FST, GAB2, GPSM3, GSTA2, HMGA1, HOXD8, HTT, INS-IGF2, ITIH4, KCNQ1, KIAA1614, KNG1, L3MBTL3, LARP4B, LRP2, MCPH1, MRPS21, MSL2, MYO19, NFATC1, NRG4, NRIP1, NT5C3A, OR4B1, PCK1, PCMTD2, PDILT, PHTF2, PIK3R1, PIP5K1B, PLCB1, PLXNB1, PRKAG2, PRKAR1A, PSMD6, QSOX2, R3HDM2, RAB11FIP5, RAI14, RERG, RIN3, RPL3L, RREB1, SBF2, SCAPER, SDCCAG8, SENP2, SH3YL1, SHROOM3, SIN3A, SLC15A2, SLC22A2, SLC34A1, SLC35G2, SLC6A13, SLC8A1, SMAD3, SORL1, SPATA7, SPI1, STC1, TANC1, TBC1D21, TFCP2L1, TFEB, TNP1, TSPAN14, TSPAN9, UBE2H, UGT8, UNCX, WDR72, WWP2, ZFP36L2, ZNF260, ZNF585A
Column: 41540_2024_350_MOESM5_ESM.xlsx-Supplementary_Table_3-Unnamed_11

Genes (66): ARL14EP, ASTN2, ASXL2, ATP1B3, AVL9, BLOC1S6, BPNT1, BTN2A2, C12orf43, CCDC158, CDK12, CDKN2C, CEP89, CRTC1, DAB2, DCDC1, EDEM3, EFNA4, EPRS1, EXOG, FBXL20, FGFR4, HNF4G, HOXD11, HOXD13, IKZF3, INO80, INSR, IRF5, KBTBD2, KRTCAP2, MAFF, MYPN, NEB, NFE2L2, ORC4, PIGU, PIP5K1B, PLEKHO1, PPARGC1A, PRKAG2, PRRC2A, PSD4, RBPMS, SHF, SLC14A2, SLC17A3, SLC22A1, SLC30A4, SLC47A1, SLC6A12, SLC7A9, SMAD7, SPRYD4, SPTBN1, STAB1, STC1, TCF19, TRAP1, TSPAN14, WBP1L, ZBTB7C, ZGPAT, ZNF318, ZNF641, ZRANB1
Column: 41540_2024_350_MOESM9_ESM.xlsx-Supplementary_Table_S7-Unnamed_7; 41540_2024_350_MOESM9_ESM.xlsx-Supplementary_Table_S7-Unnamed_8

Genes (21): CCDC158, CELF1, DGKH, FGF10, FTO, GOSR2, HNF1A, IGF1R, KNG1, LARP4B, MYPN, NAA25, RGS12, RORA, RPH3A, RRAGD, SHROOM3, SLC6A13, SSBP3, TSPAN9, UBE2Q2
Column: 41540_2024_350_MOESM10_ESM.xlsx-Supplementary_Table_S8-Unnamed_7; 41540_2024_350_MOESM10_ESM.xlsx-Supplementary_Table_S8-Unnamed_8

Genes (32): AMACR, ASAP3, CCHCR1, EHHADH, FAM47E, FAM47E-STBD1, FCHO2, FLOT1, G3BP2, GABBR1, HFE, HLA-A, HLA-C, HLA-E, HLA-F, HLA-G, IER3, IGF1R, MAP3K13, POLR1H, POU5F1, RNF146, SENP2, SHROOM3, SLC25A16, TFDP2, TRIM10, TRIM26, TRIM31, VARS2, VPS8, ZFP57
Column: 41540_2024_350_MOESM11_ESM.xlsx-Supplementary_Table_S9-Unnamed_7

Genes (32): AMACR, ASAP3, CCHCR1, EFNA4-EFNA3, EHHADH, FAM47E, FCHO2, FLOT1, G3BP2, GABBR1, HLA-A, HLA-C, HLA-E, HLA-F, HLA-G, IER3, IGF1R, MAP3K13, POLR1H, POU5F1, RNF146, SENP2, SHROOM3, SLC25A16, STBD1, TFDP2, TRIM10, TRIM26, TRIM31, VARS2, VPS8, ZFP57
Column: 41540_2024_350_MOESM11_ESM.xlsx-Supplementary_Table_S9-Unnamed_8

Genes (34): ADAM15, AMACR, ARL17A, ASAP3, DAP3, DNA2, DPM3, EFNA3, ENTREP3, FCHO2, FDPS, GBA1, GOSR2, IGF1R, KRTCAP2, LRRC37A, LRRC46, LUZP1, MTX1, NSF, PBLD, RAB25, RAI14, RIT1, RNF146, SEMA4A, SLC25A16, SYT11, TCEA3, THBS3, TMEM171, TRIM46, YY1AP1, ZNF436
Column: 41540_2024_350_MOESM12_ESM.xlsx-Supplementary_Table_S10-Unnamed_7

Genes (35): ADAM15, AMACR, ARL17A, ASAP3, DAP3, DNA2, DPM3, EFNA3, EFNA4-EFNA3, ENTREP3, FCHO2, FDPS, GBA1, GOSR2, IGF1R, KRTCAP2, LRRC37A, LRRC46, LUZP1, MTX1, NSF, PBLD, RAB25, RAI14, RIT1, RNF146, SEMA4A, SLC25A16, SYT11, TCEA3, THBS3, TMEM171, TRIM46, YY1AP1, ZNF436
Column: 41540_2024_350_MOESM12_ESM.xlsx-Supplementary_Table_S10-Unnamed_8

Genes (2052): AASDHPPT, ABAT, ABCD3, ABCE1, ABHD12, ABHD16A, ABHD18, ABHD3, ABI1, ABRACL, ACAD8, ACADM, ACAP2, ACBD3, ACBD5, ACER3, ACLY, ACSL3, ACSL4, ACTL6A, ACTR2, ACTR3, ACVR1, ADAM10, ADAM11, ADAM28, ADARB1, ADCY7, ADD3, ADGRD2, ADH5, ADNP, ADPGK, ADSS2, AEBP2, AFF3, AFF4, AFG2B, AFTPH, AGFG1, AGGF1, AGK, AGL, AGO4, AGPS, AGTPBP1, AHSP, AIMP1, AIRIM, AK2, AK3, AKAP1, AKAP11, AKAP9, AKIRIN1, AKIRIN2, ALDH6A1, ALG13, ALG2, ALG6, AMD1, AMIGO2, AMMECR1, AMMECR1L, ANAPC5, ANAPC7, ANGEL2, ANKLE2, ANKRA2, ANKRD10, ANKRD12, ANKRD13C, ANKRD27, ANKRD28, ANKRD36B, ANKRD44, ANP32E, ANXA4, AP1G1, AP5M1, APAF1, APBB1IP, APC, API5, APOL6, APPBP2, APPL1, APPL2, ARAP2, AREL1, ARF4, ARF6, ARFGAP3, ARFGEF1, ARFGEF2, ARFIP1, ARGLU1, ARHGAP26, ARHGAP30, ARHGAP35, ARHGAP5, ARHGDIA, ARHGEF12, ARHGEF3, ARHGEF7, ARID1B, ARID4A, ARID4B, ARID5B, ARIH2, ARK2N, ARL6IP6, ARL8B, ARMC1, ARMC5, ARMC8, ARPC5, ARPC5L, ARPP19, ARRDC3, ARRDC4, ASCC3, ASF1A, ASPH, ASXL2, ATAD1, ATE1, ATF1, ATF2, ATG2B, ATL2, ATM, ATMIN, ATOSA, ATP10D, ATP11A, ATP11B, ATP11C, ATP13A3, ATP2A2, ATP2A3, ATP2B1, ATP5F1C, ATP5IF1, ATP6AP2, ATP6V0A2, ATP6V0E1, ATP6V1A, ATP6V1C1, ATP8A1, ATP8B2, ATR, ATRX, ATXN1L, AVL9, AZIN1, B3GNT2, B3GNT5, BACH1, BACH2, BAG5, BAIAP2L2, BANK1, BAZ2B, BBIP1, BBOF1, BBX, BCAP29, BCL11B, BCL2, BCLAF1, BCOR, BDP1, BET1, BEX4, BHLHE40, BIRC3, BIRC6, BIVM, BKGD, BLNK, BLTP1, BLTP3B, BMPR2, BNIP2, BORCS7, BPTF, BRAF, BRD1, BRI3BP, BROX, BTAF1, BTBD1, BTBD7, BTG1, BTN3A3, BUB3, BZW1, C11orf21, C12orf75, C15orf40, C19orf12, C1D, C1QBP, C1orf174, C1orf52, C21orf91, C22orf39, C2CD5, C2orf68, C2orf69, C3orf38, C5orf24, C6orf120, C6orf136, C9orf72, CA1, CAAP1, CAB39, CACTIN, CACUL1, CAMK2D, CAMK4, CAND1, CANX, CAPN7, CAPRIN1, CAPRIN2, CAPZA2, CARD8, CASD1, CASP2, CASP8, CASP8AP2, CAVIN2, CBFB, CBLB, CBLL1, CBR4, CBX1, CBX3, CCAR1, CCDC117, CCDC134, CCDC186, CCDC88A, CCDC88C, CCDC91, CCNC, CCNG1, CCNG2, CCNL1, CCNT2, CCNY, CCNYL1, CCR2, CCSAP, CD164, CD1D, CD200, CD28, CD3E, CD44, CD46, CD47, CD55, CD6, CD7, CD81, CD9, CDC23, CDC42EP3, CDC42SE1, CDC42SE2, CDC50A, CDH15, CDK13, CDK17, CDK2AP1, CDK5R1, CDK9, CDKN1B, CDKN2AIP, CDV3, CEBPD, CELA2B, CENPC, CEP135, CEP20, CEP350, CEP44, CEP57, CEP68, CEP78, CERS6, CERT1, CGGBP1, CHD1, CHD2, CHD6, CHD9, CHERP, CHIC1, CHIC2, CHMP2B, CHN2, CHORDC1, CHPT1, CHSY1, CHTOP, CHUK, CIAO1, CIMAP1B, CIPC, CISD2, CITED2, CLASP2, CLC, CLDND1, CLEC2D, CLINT1, CLIP1, CLIP4, CLK1, CLK4, CLOCK, CMPK1, CMTM6, CMTR2, CNBP, CNEP1R1, CNIH1, CNOT7, CNOT8, CNTRL, COA5, COG5, COG6, COIL, COMMD10, COMMD2, COPS8, COX18, CPD, CPEB2, CPEB4, CPNE3, CPOX, CPSF2, CPSF6, CREB1, CREBL2, CREBZF, CRIPT, CRLF3, CRNKL1, CRTAM, CRTAP, CRTC3, CRY1, CRYZ, CSAD, CSE1L, CSGALNACT1, CSGALNACT2, CSNK1A1, CSPP1, CSRNP2, CSTA, CSTF2T, CTBP1, CTBP2, CTBS, CTDSPL2, CTR9, CTSC, CTU2, CUL3, CUL4A, CUL4B, CUL5, CXCL5, CXCL8, CXCR4, CXorf38, CYB5R4, CYCS, CYLD, CYP11B2, CYP1B1, CYP4V2, DARS1, DAZAP2, DBF4, DBR1, DCAF16, DCAF17, DCBLD2, DCK, DCP2, DCPH1, DDHD1, DDHD2, DDIT4, DDX18, DDX3X, DDX3Y, DDX46, DDX54, DDX60L, DEK, DENND2D, DENND4A, DENND4C, DENND6A, DENR, DERL1, DESI2, DFFB, DGKQ, DHFR, DHX15, DIDO1, DIP2B, DIPK2A, DIS3, DLAT, DLD, DLG1, DMTF1, DMXL1, DMXL2, DNAJB14, DNAJB9, DNAJC10, DNAJC14, DNAJC16, DNAJC21, DOCK10, DOCK11, DOCK8, DOCK9, DPY19L3, DPY19L4, DPYD, DPYSL2, DR1, DSE, DSTN, DTD2, DUSP6, DYRK1A, DYRK2, E2F3, EAF1, EBAG9, EDEM3, EDRF1, EEA1, EEIG2, EFCAB14, EFHD2, EFR3A, EGLN1, EHBP1, EHMT1, EID1, EIF1AX, EIF2AK3, EIF2S3, EIF3A, EIF4E, EIF4E3, EIF4G2, EIF5, ELAVL1, ELAVL3, ELF1, ELF2, ELK3, ELK4, ELMO2, ELOVL5, ELP1, ELP2, EML4, ENOPH1, ENOSF1, ENTPD4, EP300, EPB41L3, EPB42, EPN1, EPS15, EPS8L1, ERAP1, ERAP2, ERBIN, ERGIC2, ERLIN1, ERLIN2, ERMP1, ERN1, ERO1A, ESYT2, ETNK1, ETS1, ETV3, EXOC1, EXOC5, EXOC8, F2R, F2RL1, FAABTP, FAM114A2, FAM117B, FAM13A, FAM13B, FAM174A, FAM199X, FAM217B, FAM241A, FAM3C, FAM43A, FAM76B, FAM91A1, FAR1, FAS, FASTKD2, FASTKD3, FBRSL1, FBXL14, FBXL3, FBXO28, FBXO3, FBXO32, FBXO33, FBXO38, FBXO44, FBXO9, FBXW2, FBXW7, FCAR, FCF1, FCHO2, FCHSD2, FCMR, FCN1, FCRL1, FCRL3, FCRLA, FDX1, FECH, FEM1B, FEZ2, FGD4, FGF18, FGFBP2, FGFR1OP2, FGL2, FKBP1B, FKBP5, FLI1, FLVCR1, FMR1, FNBP1, FNBP4, FNDC3A, FNIP2, FNTA, FOS, FOSL2, FOXJ3, FOXN2, FOXO3, FPGT, FPR2, FRY, FRYL, FSAF1, FTSJ1, FUBP1, FUBP3, FYN, FYTTD1, G2E3, G3BP1, G3BP2, GAB1, GABPB2, GALNT12, GALNT2, GALNT3, GALNT7, GASK1B, GATA3, GATAD1, GBP1, GBP3, GBP5, GCA, GCC2, GCH1, GDI2, GET1, GFM1, GFPT1, GGA1, GGNBP2, GHITM, GIMAP1, GIMAP6, GK, GK5, GLCCI1, GLIPR1, GLMP, GLOD4, GLS, GLT8D1, GLUD1, GMCL1, GMPR, GNA13, GNAI3, GNAQ, GNAS, GNB4, GNG2, GNPTAB, GOLGA5, GOLGA7, GOLGA8A, GOLGA8N, GOLM2, GOLPH3, GOLT1B, GORASP2, GOSR1, GPALPP1, GPATCH8, GPBP1, GPBP1L1, GPCPD1, GPD2, GPR137B, GPR155, GPR160, GPR27, GPRASP1, GRAMD1C, GRAMD4, GRK5, GRPEL2, GRSF1, GSAP, GSK3B, GSKIP, GSPT2, GTF2H3, GTPBP4, GUK1, GYPA, GYPB, H2AZ2, H3-3A, HACD2, HADH, HAPSTR1, HAUS6, HBD, HBM, HDAC2, HDAC4, HDHD2, HEATR3, HEATR5A, HEATR5B, HECA, HECTD1, HELB, HELQ, HEMGN, HERC4, HERPUD1, HERPUD2, HEXIM2, HHEX, HIBADH, HIBCH, HIF1A, HINT1, HIPK1, HIPK2, HIPK3, HKDC1, HLA-DRB4, HLTF, HMG20A, HMGB1, HMGCR, HMGN3, HMGN4, HNRNPA0, HNRNPA2B1, HNRNPA3, HNRNPD, HNRNPDL, HNRNPH1, HNRNPH3, HNRNPK, HNRNPM, HNRNPR, HOOK3, HOPX, HP1BP3, HPRT1, HS2ST1, HS3ST3B1, HSDL2, HSF2, HSP90AA1, HSP90AB1, HSPA13, HSPA9, HSPD1, HSPH1, HTATSF1, HYCC1, HYCC2, IARS2, IBTK, ICE1, IDH1, IDH3A, IDS, IER3IP1, IFI27, IFNGR1, IFT25, IFT80, IGFBP5, IGH, IKBIP, IKZF1, IKZF2, IKZF5, IL13RA1, IL15, IL17RC, IL1RAP, IL34, IL6ST, IL7R, ILF3, IMPA1, IMPACT, INAFM2, INPP4A, INPP4B, INSIG1, INTS10, INTS13, INTS6L, IPO5, IPO7, IRAK3, IREB2, IRF2, IRF2BP2, ISOC1, ITFG1, ITGA4, ITGA6, ITGB1, ITK, ITM2A, ITM2B, ITPKB, ITPR1, ITPR2, ITPRID2, ITSN2, IVNS1ABP, JADE1, JAK1, JCHAIN, JKAMP, JMJD1C, JMY, KANK2, KANSL1L, KAT6B, KBTBD2, KBTBD7, KCNE3, KCTD12, KCTD18, KCTD5, KCTD6, KDELR2, KDM1B, KDM2B, KDM3A, KDM3B, KDM6A, KDSR, KHDC4, KIAA0232, KICS2, KIDINS220, KIF2A, KIFBP, KIN, KLC3, KLF10, KLF12, KLF13, KLF3, KLF4, KLF7, KLF9, KLHL15, KLHL2, KLHL20, KLHL24, KLHL28, KLHL5, KLHL6, KLHL7, KLHL8, KLK15, KLRD1, KLRF1, KLRG1, KMT2C, KMT2D, KMT2E, KPNA2, KPNA3, KPNA5, KRCC1, KRIT1, KRT1, LACTB, LACTB2, LAMP2, LANCL1, LARP4B, LARS1, LATS1, LBH, LBR, LCLAT1, LCOR, LCORL, LCP2, LDAH, LDLRAD4, LEF1, LENG8, LEPROT, LEPROTL1, LILRA5, LIMS1, LIN7C, LINS1, LIX1L, LLPH, LMAN1, LMBRD1, LMBRD2, LMNA, LNPEP, LNPK, LPAR5, LPGAT1, LPIN1, LRATD2, LRCH3, LRIF1, LRIG2, LRPPRC, LRRC37A3, LRRC40, LRRC57, LRRC58, LRRFIP1, LRRK2, LRRN3, LTB4R2, LTN1, LTV1, LUC7L, LUC7L3, LY75, LYPLA1, LYRM7, LYSET, LYSMD3, LYST, LYZ, LZIC, MACF1, MAF, MAGT1, MALT1, MAN1A1, MAN2A1, MAP2K1, MAP2K4, MAP2K5, MAP3K1, MAP3K2, MAP3K7, MAP3K8, MAP7, MAPK1, MAPK1IP1L, MAPK8IP2, MAPK9, MAPKAPK2, MAPRE1, MAPRE3, MARCKS, MBD2, MBD4, MBNL1, MBNL2, MBNL3, MBTD1, MCFD2, MCL1, MCM9, MCUR1, MDFIC, MDM4, MDN1, MEAF6, MED14, MED17, MED23, MED29, MED4, MED6, MEF2A, METAP1, METTL14, METTL21A, METTL4, MEX3C, MFAP3, MFF, MFN1, MFSD6, MFSD8, MGA, MGAT2, MGAT4A, MGME1, MIA2, MIB1, MICALL2, MICU2, MIER1, MINDY2, MINK1, MIS12, MIS18BP1, MITD1, MKLN1, MKRN2, MLLT10, MLLT3, MMD, MOAP1, MOB1A, MON1B, MON2, MORC3, MORF4L2, MORN1, MPHOSPH8, MPHOSPH9, MPP7, MREG, MRFAP1L1, MRPL19, MRS2, MS4A1, MSANTD2, MSANTD4, MSI2, MSL2, MT-ND6, MTA1, MTCH2, MTDH, MTF2, MTHFD2, MTMR1, MTMR12, MTMR4, MTMR6, MTO1, MTPAP, MTR, MTREX, MTRR, MTX3, MYBL1, MYL4, MYO5A, MYSM1, N4BP2, N4BP2L1, N4BP2L2, NAA16, NAA25, NAA40, NAA50, NAB1, NABP1, NACC2, NAF1, NAP1L1, NAPG, NCK1, NCOA1, NCOA2, NDFIP1, NDRG3, NDUFB8, NECAP1, NEDD1, NEK4, NEK7, NEMF, NFATC2IP, NFATC3, NFE2L2, NFYA, NHLRC2, NHLRC3, NIN, NIP7, NIPSNAP2, NIPSNAP3A, NKTR, NLK, NMRK1, NMT2, NNT, NOAZFP, NOC3L, NOG, NOL7, NONO, NOP53, NPAT, NPC1, NPEPL1, NPEPPS, NPHP3, NPTN, NR1D2, NR2C1, NR2C2, NR3C1, NRBF2, NRG1, NRIP1, NSD3, NSMCE4A, NT5DC1, NUCKS1, NUDT19, NUDT21, NUDT5, NUFIP2, NUP133, NUP153, NUP160, NUP50, NUP54, NUP58, NXPE3, OBI1, ODF2, OGA, OGFOD1, OGFRL1, OGT, OMA1, ORMDL1, OSBPL10, OSBPL11, OSBPL3, OSBPL8, OSTC, OSTM1, OTUD1, OTUD6B, OXR1, P2RX7, P2RY10, P4HB, PABIR2, PACC1, PAFAH1B1, PAG1, PAICS, PAK2, PAN3, PANK3, PAPOLA, PAPOLG, PARP8, PATJ, PAXBP1, PAXIP1, PBRM1, PBX1, PCDHA10, PCGF5, PCMTD1, PCMTD2, PCNP, PCNX1, PCNX4, PDE3B, PDE4B, PDE7A, PDE8A, PDGFD, PDK1, PDK4, PDLIM4, PDP1, PDP2, PDS5A, PDS5B, PEBP1, PELI1, PELI2, PEX1, PEX13, PEX2, PEX3, PFDN5, PGGT1B, PGK1, PGM2, PHACTR2, PHAX, PHC3, PHF10, PHF12, PHF14, PHF2, PHF3, PHF6, PHIP, PHTF2, PIAS1, PICALM, PID1, PIGC, PIGG, PIGK, PIK3AP1, PIK3C2A, PIK3CA, PIK3IP1, PIKFYVE, PIP4P2, PITPNC1, PKN2, PLAGL1, PLCXD2, PLEKHA1, PLEKHF2, PLEKHG5, PLEKHM3, PLEKHN1, PLGLB2, PLPBP, PLPP5, PLPP6, PM20D2, PMS1, PNISR, PNMA1, PNN, PNPLA8, POGLUT1, POLE3, POLK, POLR1B, POLR2B, POT1, PPFIA1, PPHLN1, PPID, PPIF, PPIL4, PPIP5K2, PPM1B, PPM1D, PPM1K, PPP1R11, PPP1R12A, PPP1R15B, PPP1R2, PPP1R21, PPP1R3D, PPP1R8, PPP2CA, PPP2CB, PPP2R5C, PPP2R5E, PPP4R1, PPP4R2, PPP4R3B, PPP6C, PPP6R3, PPTC7, PPWD1, PRDM10, PRDM2, PRDX3, PRELID3B, PREPL, PRF1, PRKAA1, PRKAB2, PRKACB, PRKAR1A, PRKAR2A, PRKCA, PRKCH, PRKCI, PRKD2, PRKD3, PRKRA, PRMT3, PRMT6, PRNP, PRODH2, PROSER1, PRP4K, PRPF39, PRPF40A, PRR14, PRR5L, PRRC1, PRXL2A, PSIP1, PSMD12, PSMD4, PTAR1, PTBP3, PTCD2, PTCD3, PTCH1, PTCRA, PTEN, PTER, PTGDR, PTGER2, PTGER4, PTGES3, PTGR3, PTGS2, PTP4A1, PTPN11, PTPN12, PTPN22, PTPN4, PTPRC, PUM2, PURA, PWWP2A, PWWP2B, PXN, PXYLP1, PYHIN1, PYROXD1, QKI, QNG1, QSER1, RAB11A, RAB11FIP2, RAB11FIP4, RAB14, RAB18, RAB1A, RAB21, RAB22A, RAB27A, RAB28, RAB29, RAB2A, RAB30, RAB3GAP1, RAB5A, RAB7A, RAB8B, RABGAP1, RAC1, RACGAP1, RAD17, RAD21, RAD23B, RAD51D, RALGAPA1, RALGAPB, RAMAC, RAN, RANBP2, RANBP6, RANBP9, RAP1A, RAP1B, RAP2C, RAPGEF2, RAPGEF6, RASA1, RASA2, RASGRP1, RASSF5, RB1, RBBP4, RBBP5, RBL2, RBM12, RBM12B, RBM15, RBM17, RBM18, RBM25, RBM26, RBM3, RBM38, RBM39, RBM4, RBM47, RBM48, RBM7, RBPJ, RCAN3, RCBTB1, RCBTB2, RCHY1, RCN2, RCOR1, RCOR3, RDH11, RDH13, RECK, RECQL, REEP3, REEP5, REL, RELA, RELCH, RERE, REST, REV3L, RFK, RFX7, RFXAP, RGS18, RHEB, RHOA, RHOQ, RHOT1, RICTOR, RIMOC1, RIN2, RINT1, RIOK1, RIPOR2, RIT1, RMI1, RNASEH1, RNASEL, RNF111, RNF125, RNF13, RNF138, RNF139, RNF141, RNF146, RNF166, RNF168, RNF170, RNF19B, RNF38, RNF44, RNF6, RNFT1, RNPC3, RO60, RORA, RP2, RPAIN, RPAP3, RPL27A, RPL38, RPLP2, RPRD1A, RPS11, RPS24, RPS6KA3, RPS6KB1, RRAGD, RRAS2, RRM2B, RRN3, RRP1B, RSBN1, RSBN1L, RSF1, RSL1D1, RSPH3, RSPRY1, RSRC2, RSRP1, RTCA, RTN1, RTN4, RUBCNL, RUFY3, RUNDC1, RUNX2, RUNX3, RXRB, RYBP, S100A12, S100A8, S100PBP, S1PR1, S1PR5, SACM1L, SAE1, SAMD3, SAMD8, SAMHD1, SAMSN1, SAMTOR, SAP30L, SAR1B, SARAF, SART3, SATB1, SAV1, SAXO6, SBF2, SCAF11, SCAF8, SCML1, SCNN1A, SCP2, SCT, SCYL2, SDE2, SDHD, SEC22C, SEC23A, SEC23B, SEC23IP, SEC24B, SEC24D, SEC31A, SEC62, SEC63, SECISBP2L, SEH1L, SEL1L3, SELENOS, SELENOT, SENP6, SENP7, SEPHS1, SERBP1, SERINC1, SERINC2, SERINC5, SERP1, SERTAD2, SETX, SF3B1, SFPQ, SFT2D2, SFTPC, SFXN1, SGK1, SGMS1, SGMS2, SGPP1, SGTB, SH2B3, SH2D1B, SH3BP5, SH3YL1, SHLD2, SHPRH, SHQ1, SHTN1, SIAH1, SIDT1, SIK3, SIKE1, SINHCAF, SIRT1, SKAP2, SKI, SKIC3, SKIL, SLA, SLAIN1, SLAIN2, SLBP, SLC15A2, SLC15A4, SLC16A6, SLC17A5, SLC23A2, SLC25A24, SLC25A30, SLC25A32, SLC25A36, SLC25A37, SLC25A40, SLC25A43, SLC25A46, SLC26A2, SLC2A3, SLC30A1, SLC30A5, SLC30A7, SLC33A1, SLC35A1, SLC35A3, SLC35A5, SLC35B3, SLC35D1, SLC35E3, SLC35F5, SLC38A1, SLC38A2, SLC39A10, SLC39A6, SLC39A8, SLC44A1, SLC4A7, SLC5A3, SLC66A3, SLC6A6, SLC71A1, SLC71A2, SLC7A6, SLC9D1, SLCO4C1, SLFN5, SLK, SLMAP, SLTM, SLU7, SMAD2, SMAD4, SMAD7, SMAP1, SMARCA2, SMARCA4, SMARCA5, SMARCAD1, SMARCC2, SMARCE1, SMC1A, SMC3, SMC4, SMC5, SMCHD1, SMCR8, SMIM13, SMIM14, SMIM15, SMIM5, SMNDC1, SMPDL3A, SMS, SMURF2, SNAP23, SNAPC3, SNCA, SNRK, SNRPA1, SNTB2, SNX1, SNX10, SNX13, SNX14, SNX30, SNX6, SOAT1, SOCS2, SOCS4, SOD2, SON, SOS1, SOS2, SOX4, SP1, SP2, SP3, SP4, SPART, SPAST, SPATA13, SPCS2, SPCS3, SPEN, SPG11, SPIDR, SPIN1, SPOPL, SPPL2A, SPRING1, SPTBN1, SPTLC1, SPTSSA, SPTY2D1, SRARP, SRD5A1, SREK1, SREK1IP1, SRFBP1, SRGN, SRP72, SRP9, SRPK2, SRRM1, SRSF1, SRSF10, SRSF11, SRSF3, SRSF4, SRSF5, SS18, SS18L1, SSBP2, SSC4D, SSC5D, SSR1, SSR3, ST6GAL1, ST8SIA4, STAG1, STAM, STAM2, STAMBPL1, STARD3NL, STK17B, STK26, STK38, STK38L, STK39, STRBP, STRN, STRN3, STT3B, STX11, STX16, STXBP3, STYX, SUB1, SUCLA2, SUCLG2, SUCO, SUN1, SUPT7L, SVIL, SWAP70, SYNCRIP, SYNE2, SYNJ1, SYNJ2, SYNRG, SYPL1, SYTL2, TAB2, TADA1, TAF13, TAF1D, TAF2, TAF4, TAF5, TAF7, TAGAP, TANK, TAPT1, TARDBP, TASOR, TASOR2, TBC1D4, TBC1D9, TBL1XR1, TBX1, TC2N, TCEAL8, TCERG1, TCF12, TCF15, TCF7L2, TCFL5, TDG, TDP2, TECR, TENT2, TENT4B, TET2, TET3, TFAM, TFB2M, TFCP2, TFE3, TFEC, TGDS, TGFA, TGFBR1, TGFBR2, TGFBR3, TGIF1, THAP1, THAP12, THAP5, THAP6, THBS1, THEMIS, THOC2, THUMPD1, TIA1, TIFA, TIGAR, TIMM10B, TIMM23B, TJP2, TLE4, TLK1, TLNRD1, TLR4, TM2D1, TM2D3, TM6SF1, TM7SF3, TM9SF3, TMED10, TMED2, TMED5, TMEFF2, TMEM106B, TMEM123, TMEM126B, TMEM128, TMEM14A, TMEM161B, TMEM168, TMEM170A, TMEM170B, TMEM209, TMEM230, TMEM243, TMEM259, TMEM263, TMEM267, TMEM33, TMEM41B, TMEM64, TMEM65, TMEM87B, TMF1, TMOD3, TMPO, TMX1, TMX3, TNFAIP8, TNFSF10, TNFSF13B, TNKS2, TNPO1, TNPO2, TNRC6A, TNRC6C, TOB1, TOGARAM1, TOMM20, TOMM70, TOP6BL, TOPBP1, TOPORS, TOR1AIP1, TOX, TP53, TPD52, TPK1, TPPP, TRA2A, TRA2B, TRAF5, TRAK2, TRAM1, TRAPPC11, TRAPPC6B, TRERF1, TRIB2, TRIM22, TRIM24, TRIM32, TRIM33, TRIM4, TRIM5, TRIM52, TRIM58, TRIP12, TRMT13, TRMT6, TRNT1, TRRAP, TRUB1, TSC22D2, TSC22D3, TSEN15, TSHZ1, TSLIG2, TSLIG3B, TSNAX, TSPAN13, TSPAN5, TSPYL4, TTC13, TTC14, TTC9C, TUBE1, TUBGCP3, TWSG1, TXK, TXLNG, TXNDC16, TXNDC9, TXNL1, U2AF2, U2SURP, UAP1, UBA2, UBA3, UBA6, UBE2D1, UBE2D2, UBE2D3, UBE2E1, UBE2E2, UBE2G1, UBE2H, UBE2J1, UBE2J2, UBE2K, UBE2N, UBE2Q2, UBE2V2, UBE2W, UBE3A, UBE3C, UBE4B, UBL3, UBLCP1, UBP1, UBQLN2, UBR1, UBR2, UBR3, UBR5, UBR7, UBXN4, UCHL5, UEVLD, UFL1, UFM1, UGCG, UHMK1, UHRF2, UMAD1, UNG, UNK, UPF3A, UPF3B, UPRT, URI1, USF3, USP1, USP24, USP25, USP32, USP33, USP38, USP42, UTP23, UTP25, VAMP3, VAPA, VCPKMT, VEGFA, VEZT, VMA21, VMA22, VPS13A, VPS13B, VPS13C, VPS36, VPS37A, VPS41, VPS4B, VPS50, VPS54, VPS8, VRTN, VTA1, VWCE, WASHC4, WBP11, WDFY1, WDFY3, WDR1, WDR11, WDR20, WDR37, WDR45B, WDR47, WDSUB1, WIPF1, WSB1, WTAP, WWP1, WWP2, XBP1, XIAP, XK, XPOT, XRN1, XRN2, XYLT1, YBX3, YIPF4, YIPF5, YME1L1, YTHDC1, YTHDC2, YTHDF2, YTHDF3, YWHAE, YWHAH, YWHAQ, YWHAZ, YY1, ZAP70, ZBED4, ZBTB1, ZBTB11, ZBTB18, ZBTB2, ZBTB20, ZBTB37, ZBTB38, ZBTB41, ZBTB44, ZC3H12D, ZC3H13, ZC3H15, ZC3H7A, ZCCHC7, ZCCHC8, ZCCHC9, ZDHHC17, ZDHHC20, ZEB1, ZEB2, ZFAND1, ZFAND5, ZFAND6, ZFP36L2, ZFPL1, ZFR, ZFX, ZFYVE16, ZMIZ1, ZMYM2, ZMYM4, ZMYM6, ZNF12, ZNF121, ZNF140, ZNF146, ZNF205, ZNF207, ZNF224, ZNF227, ZNF230, ZNF24, ZNF260, ZNF264, ZNF267, ZNF304, ZNF320, ZNF33A, ZNF430, ZNF431, ZNF440, ZNF45, ZNF468, ZNF514, ZNF518A, ZNF529, ZNF551, ZNF559, ZNF600, ZNF623, ZNF639, ZNF644, ZNF652, ZNF654, ZNF655, ZNF664, ZNF700, ZNF708, ZNF738, ZNF75A, ZNF763, ZNF765, ZNF776, ZNF780A, ZNF789, ZNF814, ZNF827, ZNF83, ZNHIT6, ZRANB2, ZSCAN18, ZSWIM9, ZXDC, ZYG11B, ZZZ3
Column: 41540_2024_350_MOESM14_ESM.xlsx-Supplementary_Table_S12-Unnamed_1

Genes (5): CPS1, GBA1, SLC14A1, SLC14A2, WBP1L
Column: 41540_2024_350_MOESM17_ESM.xlsx-Supplementary_Table_S15-Unnamed_9

Genes (9): CPS1, EDEM3, GBA1, KLHDC7A, SLC14A1, SLC14A2, SLC47A1, TFCP2L1, WBP1L
Column: 41540_2024_350_MOESM17_ESM.xlsx-Supplementary_Table_S15-Unnamed_17

Paper: PMC10924093
